Paper: PMC5292964
Source: Rummagene, which extracts columns of genes from supplementary tables. Genes are given as human symbols even where the study used another organism, and not in the table's order.

Column: srep41816.nxml--Genes
Caption: to be located in the core binding site of one or more transcription factors (**Table 3**)  Function prediction of alcohol-nicotine codependence-associated CpGsOPRD1GAD1HTR2BGABRB1SLC6A3GABRB2RGS17OPRK1PENKDRD4NCAM1DRD2HTR3ASLC6A4MBD3HTR2C
Genes (16): HTR2B OPRD1 SLC6A4 SLC6A3 HTR3A DRD4 OPRK1 GAD1 GABRB2 DRD2 MBD3 RGS17 NCAM1 GABRB1 PENK HTR2C
